Gene lists read by software from the paper's tables and supplementary files (Rummagene). Names were converted to human gene symbols, whatever the organism studied; row order is not kept.

Genes (7): NOX3, DUOX1, NOX5, NOX4, DUOX2, CYBB, NOX1
Column: v1.xml-Table_1-Nadph_Oxidase

Paper: PMC6365101
